Paper: PMC5122398
Gene lists read by software from the paper's tables and supplementary files (Rummagene). Names were converted to human gene symbols, whatever the organism studied; row order is not kept.

Column: oncotarget-07-38392.nxml--Gene_Name
Caption: to gastrointestinal targeted drugs like cetuximab and lapatinib according to the gene analysis (Table **2**)  Analysis of patient's sensitivity to gastrointestinal targeted drugs according to the gene test resultsBRAFKRASFCGR3ACCND1PIK3CA
Genes (5): BRAF, CCND1, FCGR3A, KRAS, PIK3CA
